Source: Rummagene, which extracts columns of genes from supplementary tables. Genes are given as human symbols even where the study used another organism, and not in the table's order.

Genes (5): MYBL2 CCN1 GSTZ1 GSTM5 GPRIN1
Column: CJGH2023-6707698.nxml--Gene_symbol; CJGH2023-6707698.nxml--Important_genes
Caption: survival time and survival status and then included in a multivariate Cox regression analysis (**Table 3**)  Multivariate Cox regression analysis of important DEGsLowerMAFG-DTGSTZ1GPRIN1MYBL2LINC00907CCN1GSTM5

Paper: PMC9851787
